Paper: PMC11750830
Gene lists read by software from the paper's tables and supplementary files (Rummagene). Names were converted to human gene symbols, whatever the organism studied; row order is not kept.

Column: fimmu-15-1482291.nxml-Table_3-Acceptor
Genes (6): ICOS TNFRSF4 TIGIT TNFRSF18 CD40 CTLA4
